Paper: PMC3480220
Source: Rummagene, which extracts columns of genes from supplementary tables. Genes are given as human symbols even where the study used another organism, and not in the table's order.

Column: v1.xml-Table_1-Overall_Effect; v1.xml-Table_2-Strain_Effect
Genes (7): CALM3, GRIN2B, PLCB1, PPP1R10, PPP3R1, RACK1, SLC9A9
